Paper: PMC12831342
Source: Rummagene, which extracts columns of genes from supplementary tables. Genes are given as human symbols even where the study used another organism, and not in the table's order.

Column: 40001_2025_Article_3704.nxml-Table_1-Genes
Genes (5): P2RX1, MS4A1, GAPDH, CD19, CBFA2T3
